Paper: PMC10362500
Gene lists read by software from the paper's tables and supplementary files (Rummagene). Names were converted to human gene symbols, whatever the organism studied; row order is not kept.

Column: mmc4.xlsx-org_markers_new_clusters-Supplementary_Data_3_Markers_of_the_6_cell_types_identified_in_HCOs
Caption: neurons (CNs), midbrain/hindbrain (M/H), and mesenchymal-like cells (MCs) (Figures 5A, S6A, and S6B and **Data S3**)  Data S3. Markers of the six cell types identified in HCOs
Genes (946): TYMS FEZF2 MAF SOX11 ADM UACA DEPDC1 PSAT1 DLL1 CDKN1A CDKN2C MKI67 ASPN CCNB1 TIMP1 NCAPG TPT1 TCF21 LRRC4C TXNIP ANP32E ANLN PHLDB2 CXCR4 MLLT11 CCDC18 EFNB3 SVIL CPXM2 ABRACL NID1 LMO2 GNAO1 GSTP1 RPL6 LGI1 GRIA2 RAB3A PDGFRB CSRP1 GPM6A SYT4 CEP15 GAD1 SCG3 CIB1 LMO3 KRT81 CD248 BARD1 CKS2 IFI27L2 TCF4 PLAAT3 RAD51AP1 ACAT2 TPM4 CALU LRRC17 DNER MGST1 SYT1 RPS3 COL14A1 TPM2 COL1A2 TMEM98 NEUROD6 MCM10 BUB1 PGM2L1 ZIC4 CBLN1 CDC25C MGP LOXL2 CCNO SPDL1 CCL14 MSMO1 B3GAT2 CHAF1A GNG11 PLXDC2 EMP2 CNTN1 KNSTRN H1-4 CDCA4 ZEB2 H2AX MYLK ACTC1 BCL11B POU2F2 LGALS3 LMO4 GPX8 STXBP6 EDNRA SPMIP6 PCBP4 TPD52L1 SERPINE2 RPL12 CTTNBP2 BCHE KLK10 PDLIM2 MEIS2 RARRES2 TPM1 PMP22 MMS22L MT3 CNIH2 RRM2 PCDH17 KIF23 MND1 ID3 MXRA8 MDFI PCP4 HOXB3 SFRP2 MCM4 SOCS3 KIFC1 CDC20 HJURP HSPA5 KIF2C RPLP0 NEFL COL5A2 TGFB2 SSPN SYNE2 RANGAP1 DMRTA2 SOX21 FGF13 IGFBP2 YWHAH PTGDS NRP2 NEIL3 PTPRD IFI44L DAB1 NBEA FZD8 RPL8 PXMP2 KLHL35 ATP1B2 MITF NID2 IER3 SHCBP1 PAK3 ALCAM XPR1 CRYM ANKS1B DBF4 SH3GL2 MELK ANXA6 FKBP10 CAMKV SOX4 MT-CYB MCM5 HMGN5 ZBTB20 LUM HSPD1 CDH11 UBE2T EBF3 CDCA7L FOXM1 WLS BTG3 SAT1 GAPDH NR3C1 ANXA2 ENO1 H2AJ FMOD BIRC5 CREB5 GTSE1 SLC17A7 CEP55 MT2A FTL DTL SLC1A5 DLGAP5 COL6A1 GLIPR1 DRC4 WEE1 MMP2 PCDH9 PDLIM3 ELN SEMA6A ZIC2 NES BASP1 FAM111B SPINT2 RELN TSPO VIM SYP KRT8 CKAP5 IDI1 SNAP25 SHTN1 IGDCC3 PCOLCE SLC2A1 METRN NRN1 PLTP PAX3 KIF15 KPNA2 TUBA1A CDK6 TK1 PLAC9 FAM89A CCND1 XRCC2 MEF2C TMSB10 CENPN HTRA1 GINS2 PLAT PRC1 NEUROG1 TRIM59 PHACTR2 DBI GABRB3 GJA1 TUBA1C ISG15 THY1 FILIP1L CNTNAP2 GRID2 HLA-E P4HB IGFBP5 CKB ZWINT EPB41L2 UBE2C BMP7 ZFHX4 ATAD2 GMNN DUSP1 PIF1 SCG5 SOX5 UBE2S NTRK2 P4HA2 THSD7A TACC3 SULT1E1 ENPP2 LAMA4 BGN ANXA5 HTR2C PRTG ELAVL2 TGFBI CKS1B BNIP3 NDE1 PRDX6 DOK5 MPPED2 DKK3 SERPINB6 MYO10 CENPA HOXB2 ARHGAP11A EMX2 CDK1 S100A13 EEF1A2 SEZ6L SST HMGA2 RPLP1 RHOBTB3 PIK3R1 EMP3 SH3BGRL3 FRZB RPS4Y1 HMGB1 C1orf54 VEGFA UCHL1 RTN1 IGFBP7 IFT25 CCND2 RPS12 S100A10 EMILIN1 BLCAP KIF18A RPS6 PPP2R2B DRAXIN QPRT CD99 BRCA1 LTBP1 ECT2 CSRP2 ISLR NEUROD4 SULF1 MIS18BP1 FEN1 TPPP3 MSRA GAS2L3 DACH1 COL18A1 DEPDC1B EPHA5 ELAVL4 RND3 OLFM1 ADD3 CHL1 CENPE RGS16 GPSM2 IER2 HES5 TUBB2A PDE1A GADD45G ESCO2 CDCA7 RBM47 ACTN1 TUBB PLS3 GSTO1 ENC1 NTS LMNB1 ETFB RPS18 MFAP2 OLFML3 DOK6 DDIT4 CHCHD10 USP1 HMMR FGFR2 CTNNAL1 KIF20A OCIAD2 GAS1 ZEB1 SMC4 SCN3B ECI1 TCEAL2 PRPH JUNB NAP1L1 PBK KIF11 IGFBPL1 SH3BP5 FBXO5 DEK HSP90B1 HEY1 CNTLN CEBPD FTH1 PALLD LY6E HES4 LINGO1 SLA AURKB UHRF1 TAGLN SFRP1 SLC1A3 CAMK2N1 COL6A3 TROAP MGLL VSNL1 RRM1 TAGLN3 PIDD1 TTR IGFBP3 CENPK MAPT CA2 SULF2 S100A11 TMEM47 FXYD1 ZFP36L2 ADGRV1 SIX3 CTHRC1 PCDH18 WFDC2 NUSAP1 RSPO2 DNAJC9 SPC24 EFEMP2 BAMBI LHX2 CFAP90 FOXP2 MEST HLA-A CA12 NCAPD2 GPC4 KHDRBS3 PRICKLE1 SAPCD2 SACK1D RACGAP1 KIF9 KIF22 SQLE SAXO6 TBR1 IFITM2 KCTD12 OLFML2B TOP2A GNG3 RPL41 ELMOD1 PDLIM7 GLI3 CLIC1 CTSC EEF1B2 SRRM4 KIF20B GRIN2B C1QTNF3 GPC3 MAP1B NENF BNC2 KLHDC8B NDNF KIF5C IQGAP2 H3C8 MASP1 IGFBP4 DCXR IFI16 DISP2 RUNX1T1 APCDD1 PRRX1 SERPINH1 TTC9B HES1 IFITM3 DLC1 FGFBP3 NLRP1 KIF18B EGR1 AKAP12 DUT TSHZ2 C21orf58 DLK1 SERPINF1 ATAD5 SPATS2L ATF5 HES6 DES SLC13A4 GNG5 ISOC1 LRP1 HPCA DTYMK JUN HLA-C PRKAR2B PCNA DHRS3 SNAI2 ERC2 MMP14 DDR2 PTN NEXN FAM114A1 FAM107A TAGLN2 ZNF503 COL21A1 DCX RPL22L1 PLAGL1 FXYD7 TUBB6 ATP11C MVD CLDN3 GYPC MDK DUSP23 ID4 WWTR1 MCAM CRABP1 MYBL2 AURKA IGF1 CKAP2L PTPRZ1 COL11A1 SPC25 CCDC80 CALY ITM2A RPS7 HILPDA TMSB4X MEIS1 HIC1 HMGB3 TTK ITGB3BP PON2 EEF1D ARPP21 RGS10 MYH9 NEK2 FN1 C11orf96 H1-5 NEUROD2 GPM6B CCNA1 PARPBP VRK1 RBFOX1 FBN2 CAST ZMAT3 NXPH4 HOPX BEX5 CELF4 ORC6 H4C3 ASF1B CHGB MAP6 ID1 INA CD24 CADM2 PLPP3 MYL12A POC1A SLC7A8 RAB13 TMPO GLIPR2 CDKN3 DYNC1I1 CDT1 SCD CRABP2 COL1A1 NEUROG2 TMEM123 CENPF RCN1 POU3F2 PAX6 NTRK3 CXXC5 MT-ND3 ZBTB18 FBN1 MCM3 NETO2 EZR NNAT COL4A2 FRRS1L KIF4A CNTN2 H1-2 CNN3 FABP7 NKAIN3 NRP1 FLRT2 NEFM INCENP CRMP1 RPL13 TFAP2B ZFP36L1 RHOC ACTA2 NEUROD1 BHLHE22 PHACTR3 KRT18 ITGA2 TWIST1 KIDINS220 TAC3 CXCL12 HDGF SLC8A1 CDKN2D APOLD1 FOSB NFIA CEP152 H1-3 MAD2L1 EMX1 SPRY1 PHLDA1 PEA15 RALYL CYSTM1 POSTN KDELR2 TFPI PLOD2 TFAP2A PDLIM5 PCLO RPS4X MYT1L EFNB2 FDFT1 MAB21L1 ITM2B TIMP3 FBLN1 SOX2 CALM1 DIAPH3 FSTL5 SCN2A LRRIQ1 SOX9 RTKN2 SLC5A3 TRIM67 BST2 RBMS3 CALB2 BUB1B CIMAP3 CST3 PPFIA2 ATP1A2 LRIG1 GCNT1 PSRC1 COLEC12 CCNA2 ZFP36 PFN1 SEZ6L2 FCGRT FGFR1 COL5A1 CENPW NR2F2 CEBPB MFGE8 BTG2 ASPM NUPR1 RAB32 TRPM3 RAB34 TUBB4B OTX2 BCL11A TFAP2C NPC2 PCDH7 CDO1 STMN2 PTTG1 GABRG2 SKA3 BOC EPS8 FOS NELL2 COL3A1 RBP1 TNFRSF1A GDAP1L1 NRXN1 EZH2 PTMS STMN4 CCNB2 MSX1 PCSK1N BTG1 CDC42EP5 CAMK2B CCN1 OAF MZT1 CDCA8 CLSPN ARL6IP1 ATP1A3 RAD21 VCAN DHFR BUB3 QKI LIMA1 CENPM WNT2B CENPH CALR HMGN2 ECRG4 SSTR2 FANCI RPL37 TMEM132B GKAP1 CENPU CACNG8 TPBG CYRIA TTYH1 LRRC3B PKIA S100A6 PDE5A RRBP1 FILIP1 CEP70 SERF2 MXD3 NDC80 LMNA CALD1 CIT ZFHX3 CYBA TFDP2 GDF15 IRX1 NMU MFAP4 NPW TSTD1 MCM2 FABP5 BLVRB ZFYVE16 TXN OGN ANK3 ARL4A ADAMTS5 IL11RA GADD45B BRCA2 LITAF NSG1 HOXB4 DLL3 TUBB1 THRA MYL9 WNT7B CRYAB PPIC CDCA2 SDC2 ASCL1 PRR11 LY6H GSN MCM7 CNTRL FSTL1 NHLH1 CHD7 FOXG1 NME4 B2M PDGFRA VSTM2L TBX3 NTM NCAPH GAP43 HELLS H2AC20 PBX3 H2AZ1 NUF2 PLK2 ADGRA2 ZIC1 TPX2 LAMB1 CD63 RBMS1 SOX3 CKAP2 IRX2 UCP2 DDIT3 ATP2B1 NALF1 GULP1 AHNAK TUBA1B BEX1 HMGB2 TP73 CHEK1 NASP CEP135 UBALD2 P4HA1 APOC1 FGFR3 RPL7A APOE KMT5A SPARCL1 ANP32B SMC2 SLC3A2 CDKN1C PLK1 CADM1 E2F1 ITM2C INSM1 HMGN3 H2AZ2 COL6A2 CLU COL4A6 COL4A1 SNCA ARID5B TOX3 HMGCS1 LHX1 ANK2 CD9 HSPB1 PPP1R14B EOMES CLDN5 CCDC34 SEZ6 COL9A3 KIF14 ARX MEGF10 SPOCK1 RSPO3 SPARC DCN CDCA5 LGALS1 YBX3 RPS27L CHD3 CDCA3 ARG2 CDC25B TKTL1 PPP3CA HOXA10 EVA1B PALMD OSBPL1A PHGDH C1R NKAIN4 TGFB1I1 NECAB1 SPAG5 PPP1R1A WNT5A ADAMTS1 EDNRB TRIB3 CXCL14

Column: mmc3.xlsx-org_markers_old_clusters-Unnamed_4
Caption: t-distributed stochastic neighbor embedding (t-SNE) plot (Figures S5B–S5D) and identified 16 transcriptionally distinct clusters (**Data S2**)  Data S2. Markers of the 16 clusters identified in control and PHOX2B-7Ala HCOs
Genes (10): C5 C2 C7 C12orf57 C4A SUPT20H PLAC8 C6 C3 C9
